Paper: PMC11401198
Source: Rummagene, which extracts columns of genes from supplementary tables. Genes are given as human symbols even where the study used another organism, and not in the table's order.

Column: mmc4.docx-0-Name
Genes (6): IKBIP CTLA4 NPC2 TNFRSF1B AKAP5 ABCA1

Column: mmc5.docx-0-Unnamed_0; mmc5.docx-0-gene
Genes (25): KRT19 CD2 DCN CTSG GZMA JCHAIN HLA-DQB1 CD3E MZB1 KRT8 FCER1G CD68 CPA3 CXCL8 APOD HLA-DRA PLVAP CD3D ACTA2 NKG7 CD83 IGLL5 KRT18 TM4SF1 TPSAB1
